Paper: PMC7218115
Source: Rummagene, which extracts columns of genes from supplementary tables. Genes are given as human symbols even where the study used another organism, and not in the table's order.

Column: fonc-10-00567.nxml--Gene_name
Caption: used to template qRT-PCR using QuantiTect SYBR Green PCR Kit (Qiagen) using indicated primers (**Table 1**)  Oligonucleotide primers used in the current studyMMP9MMP7CCND1NT5EGDF15CARD16ACTB
Genes (7): ACTB, CARD16, CCND1, GDF15, MMP7, MMP9, NT5E
